Source: Rummagene, which extracts columns of genes from supplementary tables. Genes are given as human symbols even where the study used another organism, and not in the table's order.

Genes (415): CAPZA2 ORMDL2 PER2 SKI GAREM1 BTBD3 ARPC5L HBP1 EEF2 RTN4 CDC42 RPL32 NIBAN2 YBX1 TIMM17A PPP4R1 PSAT1 KLF7 AMD1 LSS METAP1 CLMB STRAP DDX39A KLF9 MYO6 YWHAG TEX10 TUBB4B PRNP SREBF2 ZC3H6 RPS19 SNRPB CSDE1 SGMS2 NPTN GLO1 TXNL4A ZBED6 ITPK1 PANK3 NOP16 SRSF10 GALNT10 CASZ1 ZBTB16 REL TRA2B PAPSS1 PEMT MDM4 LAMP1 SF3B3 PLXNA2 CAPZB SGPP2 CDH13 CYP51A1 SLC35F3 ATXN7L3B NDUFA10 ZC3H3 UBE2L3 YWHAZ PSMA1 CTNNB1 FNIP1 NUCKS1 HSPA4 GDI2 SRCAP ACTR3 NACA RPL36 ADAM9 EPRS1 FOSL2 USP22 AMDHD2 DENND1B ANXA8 TBC1D15 OPA1 ILF3 DDX24 CHSY1 KMT5A RAB11B GORASP2 ITGA3 SRGAP1 NAP1L1 MYH9 MAPKAPK3 BCL2L11 FRMD6 TOMM20 AK4 NFAT5 TASP1 HDAC9 FUBP1 RPL35 LRRC56 USP10 TET3 TCF7L2 RPS15 LYPLA1 MICU2 SESTD1 CAB39 AOPEP ZNF562 FAR1 LENG8 LITAF ETFA YWHAB LRPPRC SUB1 ALPK1 RAB10 DDX54 NOLC1 CRTC1 LHFPL2 CSNK2A1 INO80C TIAM2 LRRFIP1 NDUFAF2 RPL28 POLR2A GLI3 TXNL1 ELOVL6 IRS2 EIF3A SYNE2 RELB CDKL3 NFIB DNAJC7 MACROH2A1 MRPS27 HNRNPA0 VCP AGPAT5 STK10 RPS14 SPEN IFRD2 KIRREL1 GTF2IRD1 SLC38A1 GNAI3 ETF1 NAV2 SMARCE1 IMMT GPR75 TBX19 PCDHA9 HPCAL1 REV3L URI1 SHB DNAJB12 YWHAE PPP3CA SLC23A2 ELK3 LYST EIF3E JAG2 EIF4B SND1 ACTR1A NSUN2 DSTN TM7SF3 MYO1B NPM1 PLEC RSU1 PRKDC RNGTT GLRX3 HDAC5 HNRNPAB FOXK1 CLIC4 INPP4B FASTKD5 RAE1 SRRM2 CTNNA1 DDX21 FLNB RRAS2 SUMF1 MRPS22 PDE4D KMT2C FHIP1A ACOT7 OLA1 ZBTB20 SSU72 DNAJB6 TBCA RALB SAMTOR NXN PSMD14 KIAA1217 HIF1A MNAT1 SFT2D1 UCK2 ZNF687 RPL34 ZNF121 ERH MRPL50 WDR43 QTRT2 AVPI1 TOM1L1 SMG7 PRR22 MAPRE1 PREP COX6C NR1D2 DENND2C SNRPD1 PCDHA7 AHCY CDH4 MAPKAP1 ACTN1 AP2B1 PSMB7 TRA2A ADK YARS1 B3GALT2 SACK1E DLG5 TCF7 CHCHD6 ANKRD12 FHL2 LDLR APLP2 HNRNPM PTBP1 ARF1 AVEN SMC1A NUCLEOLIN IPO7 URB1 MACROD1 STT3B GMDS BSG LETM1 TKT NDRG1 DTD1 POLR2B DAZAP1 CYRIB CWC27 SULF2 CD55 CARS1 GALNT1 NCOA7 CLK1 CREBRF TFB2M ME1 EIF3B BYSL VDAC1 STX18 BTF3 RPS3 GEMIN4 ITGB1 UGGT2 TUSC3 TSC22D1 FASN ANKHD1 TRIM28 GTPBP4 CCDC12 RPS15A PTPRG TAGLN2 PTPN11 TUBB6 ECPAS ATAD3B EIF3H ATP2B1 NAA15 NFIC EWSR1 CDK7 PTCHD4 ENAH KLHL24 BICRA PSMB2 SUCLG2 EIF2S2 BMAL1 GSPT1 AGFG1 BOP1 ATP6V0D1 CHIC1 PTPN1 EIPR1 RERE CELF6 ATAD2 RPL11 GCC2 VMA21 PER1 SVIL FOXO1 YES1 RAD23B DTNBP1 HLA-E SH3BP4 MVD COX16 TBC1D14 EIF2A APP FAT1 CLMN TACC2 TLE1 MYC KCMF1 CHCHD3 PSMB1 PCDHAC1 RNH1 RPL8 LAMB3 SMARCC1 CAND1 PTPRM YWHAQ DHX15 PVR UBE2N PFDN1 PDK2 MEMO1 EIF4H FDFT1 MSRA AP3B1 JRK RALY MOCOS RPL18 MSRB3 RSL24D1 SMCR8 GALNT2 GPR39 DENND4A SLC25A13 HEATR1 PWWP2B BCL2L1 GALNT3 CSTF3 COPS2 EIF3G RAB38 TJP2 XRN2 FBXW4 MRPL13 GART BAG3 DHX9 AMOTL1 MTPAP ZBTB38 TFDP1 NDUFB9 RHOA CAPZA1 KIF24 SLC36A4 RRBP1 MAP2K1 PCDHA8 ITCH
Column: 41467_2019_8986_MOESM8_ESM.xlsx-Supplementary_Data_5-Unnamed_3
Caption: Supplementary Data 5

Paper: PMC6438984
